Source: Rummagene, which extracts columns of genes from supplementary tables. Genes are given as human symbols even where the study used another organism, and not in the table's order.

Genes (2233): DPM1, POU1F1, BEST1, SLC5A2, IL31RA, YWHAE, LRRK2, FGF9, PKLR, POMP, FZD4, MLH3, BRIP1, TBP, PLOD2, RDH5, HBB, AHI1, KCNV2, MEF2C, DSC2, JAK3, NDN, HNF4A, MATR3, SETBP1, AP4S1, VPS13A, SPINK1, NHLRC1, GRIA3, TNFRSF11A, C1QTNF6, ABHD12, WAS, TGFBR2, NOP56, ZIC2, ICAM1, OTOA, PRKN, TMPRSS6, RAB39B, CASQ2, HLA-DPB1, AP4E1, TTF1, SMAD2, NPPA, PPARG, PDE11A, SLC26A3, TACR3, COL10A1, PAX2, LIG4, RDH12, LMAN1, BACH2, EGFR, RP1, MSX1, PHYH, DPYD, ARHGEF6, BCOR, NDUFV1, ORC1, EGF, RET, BFSP1, HR, COQ2, KIF21A, COX4I2, ACAT1, SUMF1, DDC, CHRNA4, CLCNKA, SLURP1, AHCY, TBX4, BCO1, ABCG8, PRSS1, RFXAP, FANCD2, EIF2AK3, SPI1, CDKN2A, AICDA, POLR1C, NCSTN, RPS26, ANO5, SGCE, AMER1, PEX19, RRM2B, ADGRG1, FOXC2, LDLR, KRT81, KL, CACNA1S, AURKC, UPB1, TSHB, DUOX2, PTPN2, PKD1, HJV, GJB2, MYO6, SFTPB, SLC29A3, MYO7A, TREM2, WNT10A, TSPAN31, FLT4, AIPL1, C5, ACTA2, TOR1A, OPA1, MNX1, MRPS16, PDCD1, CDKN2B, CABP4, COMP, YARS2, FZD6, DOCK8, PITX3, FANCM, NDUFS2, BMP4, KRT12, RP2, MASTL, CCNQ, FXYD2, CD96, HPS3, HMBS, CST3, NAA25, GJB6, TMEM67, ATP8B1, ALK, PYGL, SLC26A2, WNT10B, PMM2, SLC39A4, EMX2, CYP27A1, MICA, ISCU, MFN2, NTF4, ITCH, MYF6, RPL35A, FOXE1, STAT3, ANK2, CA4, HMX1, TRAPPC9, WFS1, CCND3, PRNP, KRT3, ADGRV1, FANCL, AARS1, RAD51C, SECISBP2, SURF1, TNNI3, PHKA1, UQCRB, NDUFAF2, PCDH19, IYD, SLC5A5, CHRNB2, SBDS, NLRP12, CLRN1, HSD3B2, PLG, AP3B1, MPZ, HCN4, DCLRE1C, CHST6, CHRNB1, DSG4, RLBP1, ATP6AP2, ASS1, HEXB, PINK1, NDUFAF3, TSC1, IL4, ALOXE3, FMR1, CTNS, GNAS, CACNA1A, UNG, PSAP, NFKBIA, ATCAY, APC2, TMC1, KCNC3, FHIT, TLR2, L1CAM, IFT122, MAP2K1, BBS10, CUL4B, HEPACAM, IL10RA, HSD11B2, CCNE2, ETFA, TTC21B, ARSL, HRG, SIX3, DUX4, SLC45A3, BBS2, PEX2, GALE, DHH, HAMP, MT-ND1, CRYAB, CDSN, CHRNG, GSTP1, ZNF513, NPHS2, STK11, MPL, MYO15A, IL7R, SDHA, IFNGR2, G6PC1, SLC10A2, COG5, SLC11A1, NIPAL4, FGD1, POLH, GHRH, IL10, ZNF469, EHMT1, HOXD10, RAX, SLC34A2, DCAF17, PER2, STAR, CYB5A, IGF1R, AANAT, KCNE3, SERPINI1, PHOX2A, JAZF1, NDRG1, TUBA8, RFX5, SOX10, RNF135, FXN, IL1RAPL1, NRXN1, SAMHD1, FGF3, CXCR4, LIPA, ATIC, TGM5, TAL1, CACNB4, LGI1, TPRN, XPC, PEX26, GALT, SUOX, CYP2C19, ARHGEF9, EIF2B5, CRYBB1, AMN, LTA, PTPRC, LHX3, F12, SALL1, LDHA, TMPRSS2, CNGA1, SGCG, C8G, KRT5, CPT1A, AGL, LIM2, CFB, ARSA, TOPORS, EYS, MBTPS2, RPS24, MATN3, HOXA13, IVD, GJA3, AVPR2, SMARCA4, ZEB2, ALDH5A1, BTK, FBXO7, TBCE, KRT16, SDHAF1, CLEC16A, TAP1, FBP1, OPA3, PRICKLE1, TSFM, KCNQ3, WNT3, ZFPM2, NKX2-6, ACTA1, REN, LRPPRC, CRTAP, PHKB, TBX22, OGDH, DCTN1, SMAD9, FTCD, SHROOM4, PAK3, PHGDH, PCNT, PALB2, HLA-DQB1, TYMP, GORAB, MMP1, FUCA1, MYO5B, CDAN1, SCNN1G, COL6A2, TREX1, MAP2K2, KRT1, GPX1, BDNF, TNXB, FTL, DYNC1H1, PRX, PORCN, PTF1A, MFSD8, TMC6, HGD, NR3C2, SEC23B, ZBTB16, VKORC1, CASK, SOX2, CA12, PKHD1, QDPR, PIKFYVE, GATM, AXIN2, MTRFR, CREBBP, CAT, TERT, CA2, CCND1, FOXP3, DBT, EWSR1, CACNA1C, STAT5B, RFXANK, TMPRSS3, TRPS1, HGSNAT, ESRRB, RUNX1T1, PLEC, C2, CYP21A2, GRM6, PLP1, TMC8, MTPAP, GFI1, F5, GBA1, TYK2, AGTR2, ASPM, ATXN10, CYP11B1, SAG, PHF8, FGG, GLRX5, MYO5A, STIL, TNF, B2M, SMS, HUWE1, TH, DCX, GFAP, C1QA, ETFDH, SHOC2, APOA1, SMN2, HLCS, TNFSF15, TWIST1, CFTR, PEX1, PPP2R2B, TBX20, TNFRSF11B, TAC3, PGM1, NEFH, CEP290, PCSK9, HSPD1, CSTB, ADIPOQ, OPN1MW, AGPAT2, CTNND2, TMEM70, SHANK3, FH, CRB1, ARX, SYNE1, RAX2, CLEC7A, SGSH, IKBKG, TYROBP, KCNH2, KIF7, TSPAN7, BEAN1, COL4A5, RYR1, SLC27A4, UTP4, VAPB, TCF7L2, DAPK1, HPSE2, XPNPEP3, UNC13D, LHCGR, DYSF, ERCC6, RNASEH2A, MMAB, PCBD1, CTNNB1, SPART, GLUL, PLN, SLC7A9, TPM2, PRF1, UMPS, GDF1, FUS, HSD17B3, KARS1, EPCAM, CLCN5, CC2D2A, RAB18, UBIAD1, GPHN, IHH, MYH9, TAT, ACADM, CEL, ITM2B, GLRB, ROBO2, CTLA4, CETP, CNGB3, PLCD1, SLC16A1, HHEX, CC2D1A, MAF, EPAS1, CFI, NECTIN1, RARB, USH1C, FLVCR1, DYNC2H1, SMC3, CTH, HLA-C, VSX1, CD59, PSAT1, PRKCG, ATL1, FOXF1, NKX2-1, NLGN4X, LRRC8E, SLC25A13, MTRR, UCHL1, BCS1L, LARGE1, ALG8, ALX4, PBX1, SLC9A6, OBSL1, VCAN, CCDC6, LRRC8B, ADA, DCN, FSHR, CHM, SI, CYP4F22, HADHA, FCGR3A, PMS2, SCN4A, PNKD, SERPINC1, AKAP9, GLIS3, C4BPB, GJA8, GPSM2, EMG1, ERCC2, BBS7, HLA-B, CADM1, OPHN1, ST14, PABPN1, MTHFR, APOC3, LYZ, ST3GAL3, MTTP, KIFBP, CPN1, NDUFA1, ITGB4, KERA, RARS2, RGS9BP, SNCA, CHAT, AOX1, SGCD, HRAS, MMP13, STIM1, LMNB2, GCNT2, RXFP2, BUB1B, PLEKHG5, CUL7, NODAL, CAVIN1, MMUT, GCSH, DNAI1, IGF2BP2, IFNG, ITGA2B, FOXL2, KRT83, MUSK, ENTPD1, MPLKIP, ARL13B, SEMA3E, CD2AP, ABCC9, VRK1, SAMD9, DSP, STAT1, FREM2, AMT, AQP2, KRT4, CCDC39, NKX2-5, PLCB1, COQ8A, SQSTM1, TPR, HPGD, GJB3, C1QB, RPS10, NFKBIE, BCL2, AGRN, IDH2, YARS1, XPA, BBS4, FKRP, LOXHD1, NLRP7, GRHPR, CYB5R3, NEFL, GABRG2, DTNA, GRHL2, NSD2, IQCB1, NPC1, DGUOK, ATP1A3, MYH2, GLIS2, RIN2, MSH3, ALG9, MGAT2, DDX11, VANGL1, RYR2, GLB1, COG4, SLC6A8, SUCLG1, WASHC5, SLC36A2, PROKR2, CAPN3, LEMD3, GSDME, LMO2, RHO, GNRHR, DCC, CACNA1F, CCBE1, FECH, COL5A2, SYP, PHKG2, DAG1, CD44, GRIK2, CDHR1, SERPINF2, PRG4, DNMT3B, CD151, P2RY12, NKX3-1, LPIN2, BCL6, PKP2, SACK1H, NKX3-2, MRPS22, RNASET2, HOXA1, TCAP, GDF5, ORC4, AP4B1, PSEN2, ATP13A2, EVC, HBA2, IL10RB, MTMR2, GLRA1, TNNT1, PPOX, FRAS1, MUC5B, CLDN16, EPM2A, FGB, PRPF31, CLN5, ALMS1, THBD, NHP2, LAMB2, VLDLR, ALDH7A1, PNPLA6, RFT1, TAPBP, B3GLCT, PDGFRB, CTSH, MCEE, TP73, NR5A1, ADAMTS9, MYL3, ARAF, TGFB2, HEXA, SAT1, NT5C3A, VSX2, IL12RB1, CFC1, SLC45A2, EDNRB, PDHB, NR2E3, FANCE, ACAD9, MESP2, C6, TNNT2, SLC34A3, CLDN14, GPR143, CPS1, ABCC8, GAMT, EGLN1, LDB3, TNNI2, DOLK, KCNA5, ENPP1, PAX3, CNGA3, BSND, GRN, TBX15, MECOM, AFF2, NDUFS3, STX11, SCN1A, CTSB, NAGLU, PRKAR1A, LFNG, COL1A2, KCNJ13, AP5Z1, TG, LAMA3, IL2, ACAN, MT-CO1, SLC35C1, AMACR, CLCN7, CPT2, TSHR, LPAR6, LTBP3, PGAM2, TF, RNF168, ABCC6, MT-CYB, LMF1, GPC3, SLC5A1, DDB1, TFAP2A, ELN, EVC2, TBX1, HES7, ARL6, CD81, FGFR2, HTRA1, CD55, WDR35, TRIP11, PKP1, ST3GAL5, MMP20, MID1, COX6B1, TEK, ATP2A1, PAX5, AR, ANO10, DSG2, RAC2, MYH14, GLE1, PML, GYS1, PDHX, NPHP3, LMNA, FLNC, FREM1, RAB23, PRKAG2, FKTN, NDUFS7, ADAMTS13, FOLR1, GATA3, GNRH1, MOCS2, SLC30A8, SLC25A22, PROC, ACY1, OTC, SLC1A3, FGF23, LPIN1, AGT, GDF3, AGPS, MT-ND6, EFEMP2, RNASEH2B, HNF1A, LCA5, ADAMTS17, AASS, DMP1, COL17A1, SACS, PYGM, ESCO2, ATR, TUFM, MIP, LRTOMT, KLKB1, TPM1, MDM2, CDH23, HTT, PTGES2, DHFR, SOX18, USB1, OXCT1, KANK1, AKT1, UBE3A, GATA1, ELOVL4, BCR, PCDH15, SPG21, DKC1, CD3D, SLC12A3, CTSC, SC5D, SERPINB6, EP300, CCNE1, MYOT, TRPV4, PLA2G6, MFRP, BBS12, SIX1, CSF1R, COL1A1, IQSEC2, SLC1A1, BAAT, C1S, MYO3A, GSN, KRAS, CATSPER1, MED17, TBX21, NAIP, CD79A, SBF2, F8, RAD50, SERPIND1, NCF2, GCLC, HLA-A, LYST, DDX5, SNCB, KIF5A, GDI1, NDUFS8, HYAL1, F13B, BMPR1A, PJVK, NDUFS6, HNF1B, CANT1, CRYBB3, NTRK3, APOC2, GCK, GGCX, GSTT1, SRPX2, RELN, EXT2, NPHS1, RAB3GAP2, CYLD, AKT2, RBM10, ABCB7, DNAAF2, ABCA12, ZFYVE27, TAF15, C4A, SRY, TTN, AMH, PAX7, ASCL1, CHRNE, SEC23A, RBBP8, BLK, TFE3, TSEN54, SLC25A19, TTR, FAM161A, CDKL5, SH2D1A, FANCF, VEGFA, TEAD1, CLCN2, HCRT, GTF2H5, FGF14, ADSL, TYRP1, HMGCL, RHAG, LRAT, ERCC3, PEX14, DMD, DLG3, OTOF, LCAT, SLC25A15, GNMT, BBS1, MPI, SH3BP2, CHUK, VPS33B, C3, GHRHR, GLMN, NT5E, APRT, TUBB3, SDHB, FGF8, ITPR1, VIPAS39, PNPO, DUOXA2, PIK3CA, TRAPPC2, GAN, CRYBB2, CD79B, AKR1D1, FAM20C, EIF2B4, DES, WDR72, ALG6, NEUROD1, FOXO1, CASP8, BMPR2, LCK, ADAM33, KRT85, IL17RA, HAX1, KRT74, NEK1, EIF2B2, SLC33A1, ITGA7, LMBR1, PHEX, IL1A, MYH8, GAA, TRPC6, GNPAT, MT-ND4L, DPM3, IGHMBP2, SUMO1, PTPN14, DNAH11, NR4A2, SLC37A4, POLG2, LAMP2, GDF6, ERCC4, LTBP2, IDH3B, LPL, ROS1, VEGFB, TUBA1A, EXT1, RAB27A, RP1L1, ALDH2, SFTPA1, MT-CO3, JAK2, HTRA2, APTX, SCNN1B, KRT6A, VPS13B, PDSS1, NOTCH3, PRKCQ, PTS, KMT2A, SFTPC, GUCA1B, BAX, INS, ALDH4A1, ERBB2, ACVR1, AIFM1, ETHE1, PDP1, TTPA, USH2A, KCNQ1, FGA, STRADA, ACP2, UBA1, SLC6A5, MYOC, PRKRA, DPYS, AK1, SPRED1, SLC4A4, IDUA, PDSS2, PCARE, PNP, CILK1, XDH, JAM3, CFD, VEGFD, SLC2A9, FASTKD2, DNAJC19, KRT13, TAF1, KCNA1, FGFR1, CCDC50, ABCB11, RPE65, MLYCD, RAB3GAP1, BMP15, MARVELD2, SLC22A5, CDK5RAP2, ATP2C1, KRT10, SLC25A38, TSC2, CBL, LRRC8D, DNAI2, NHERF1, BLM, C1GALT1C1, TSPAN12, IGF1, AVP, PTEN, TLX1, BCKDHA, CPOX, MCFD2, RPIA, FLG, KCNE2, COLQ, P3H1, ATN1, NHS, ALAD, PNPLA2, SLC2A1, ETV1, SCN2A, MOGS, UMOD, KRT6B, CHRNA1, PIGA, NOTCH2, MANBA, SERPINA6, CFH, COX15, JPH3, NR4A3, RAG1, ANKRD26, PIP5K1C, IL1RN, NSMF, RGR, GP1BA, RP9, CRP, MPDU1, MOG, DMPK, ATP6V0A2, CSF2RA, PTH1R, SPTA1, NRL, CD3E, UBR1, RPS19, INF2, TFAP2B, STX16, FERMT3, UPK3A, ORAI1, GH1, TBX5, TALDO1, COL8A2, NCF1, PCCB, DNAAF1, OCA2, AXIN1, UROD, SLC25A20, ALOX12B, RIMS1, ADRB2, TFG, KCNJ1, TNFSF11, LIFR, MT-ND4, GPD1L, AK2, CYP11B2, AIMP1, GP6, DSG1, NCOA4, FLNA, NDUFAF5, PEX5, PEX6, FBLN5, ZNF41, ENAM, SOS1, LRP5, SLC35A1, ARVCF, RPGRIP1L, CYP4V2, TGFBR1, NTRK2, RSPH9, FBN1, ATM, UPF3B, GNAT2, IFT25, DIP2B, NBN, SLC40A1, SLC3A1, CYP2R1, TBC1D24, ESPN, IL4R, FOXP2, GHR, ACTN4, ABCA3, ZEB1, COL4A1, KCNJ18, WDR36, FLVCR2, ACTG1, HSD17B4, MCCC2, KCNK9, FA2H, LRRC8A, GATA4, SALL4, MYCN, SPTAN1, ERCC1, GDAP1L1, GUCA1A, CNTNAP2, MCPH1, GP9, DMRT1, CYBA, MT-ND2, TAP2, JUP, GLDC, SCN1B, SYNGAP1, OSMR, CEP152, PYCR1, IRF6, SCN4B, POLG, ZDHHC9, ANGPTL3, MYBPC3, PXMP2, MLLT1, EFEMP1, TLX3, POMGNT1, MYH7, CDT1, XK, CRYGC, FCGR2A, RAD51, MLC1, GUCY2D, G6PC3, GLUD1, SART3, ANKH, MYD88, FOXG1, ELANE, ETV4, GJC2, NOBOX, GALNS, HOXA11, SLC25A3, SLC39A13, CAV1, KRT75, APOA2, GIGYF2, AGTR1, ATP2A2, XIAP, NYX, APOA5, ATRX, POR, NEB, RNASEH2C, GCDH, MBD5, GNE, SLC7A7, ZNF592, GJA5, BRCA2, VCL, C1QC, DTNBP1, MS4A1, ATP1A2, LAMA2, G6PD, UROC1, ABCB4, FOXC1, SLC6A19, IGF2R, DLX3, HSD11B1, UQCRQ, NOD2, SH3TC2, RGS9, MSH2, ASAH1, PHF6, ALDH3A2, TBXA2R, NTRK1, NOTCH1, CYP2C9, SDHD, CYP19A1, SOX17, PAX8, PNKP, ALX1, FSHB, SPINT2, ANTXR2, ATXN7, CNGB1, CYP17A1, NUBPL, DHCR7, POLR1D, HK1, KRT86, NHEJ1, MASP2, SPG11, ALDOB, BBS9, C7, RPS7, ADAMTS10, L2HGDH, WDR19, KLHL10, MAMLD1, TTC19, PPT1, SNAI2, CPAP, PROS1, RAB7A, C8A, ZMPSTE24, INSL3, GALK1, SSX2, CIITA, SIX5, CARD9, CASP10, MET, AGA, IDS, MAPT, BRAF, PIGM, TBXAS1, HSPG2, SLC19A3, SLC6A2, COL6A1, PDE6B, SRD5A2, KLK4, TNFRSF1B, NAGS, GSS, SMAD1, FOXE3, GPC6, SLC11A2, F2, WT1, MVK, MT-ND5, MTNR1B, FOXI1, PITX1, SPINK5, SPTBN2, CAV3, LIG1, SLC12A1, GNPTAB, TGFB1, SNRPN, DARS2, SLC26A4, FGFR3, MT-ATP6, CACNB2, ATF1, PEPD, ARSB, TGFB3, BRCA1, CLCNKB, FLNB, TIMM8A, NPHP4, KCNMA1, RASA1, CLDN1, KCNQ4, CACNA2D4, KISS1R, RUNX1, DMGDH, WHRN, EFHC1, CLN3, MED13L, ACVRL1, SP110, ELK4, STXBP1, SOD1, DIAPH2, WNK4, ITK, TNFRSF6B, CLN6, DNAH5, COL4A3, PRSS12, SLC26A5, HSD3B7, GYS2, PROK2, MUTYH, PDCD10, HSPB8, DDR2, IL2RA, CSRP3, COL3A1, GLI2, VHL, BBS5, C1R, FN1, PROM1, MSRB3, CD40, C8B, ATP6V0A4, SLITRK1, SCN9A, VIM, SNRNP200, SERPINA1, PDHA1, PLOD1, PTGS2, ADAMTS2, TUSC3, ASPA, CCN6, DIAPH1, FCGR2C, SMO, AP4M1, WNT7A, HBG2, SCN3B, NEUROG3, CASR, ITGB2, GNAI2, HLA-DPA1, CEBPA, GJB1, RECQL4, FIGLA, KIRREL3, IGF2, SIX6, PGK1, CEBPE, LRP2, BMI1, TRPM4, COL6A3, FIG4, TP53, HPS1, CTDP1, NDP, ADAMTSL2, NDUFS1, ANG, FHL1, IGLL1, EPB42, IL17F, CTSD, TNNT3, SPR, NR3C1, PSENEN, ATXN2, TRPM1, EGR2, IRAK4, CLCN1, LRRC8C, DLD, CA8, ERCC5, HMCN1, MEFV, TNFRSF13C, FSCN2, SLC22A4, LTBP4, ACADVL, MYH11, SMN1, COL11A2, PDYN, NPHP1, LITAF, EMD, DHCR24, MC2R, MYH6, ZFP57, GFM1, LHX4, ERBB3, RSPO4, KRIT1, PUS1, BSCL2, TDP1, VCP, OSTM1, SLC25A4, RPGR, TCF3, TPI1, CDK4, ACADS, NDUFA11, KLF11, AMHR2, POMT1, GYG1, ACTC1, TMEM216, IFNGR1, MMP2, PAX9, PLAGL1, PSEN1, NOG, GP1BB, HSF4, PDGFB, MS4A2, HADH, PAX6, LAMC2, SYN1, SLC35D1, SOX3, RSPH4A, SLC46A1, KIF1B, THAP1, SCARB2, C9, FANCC, FGD4, ACADSB, VDR, FERMT1, LMX1B, PLCE1, ATXN1, COL9A2, WNT4, FANCA, DSPP, BPGM, GPI, SGCA, CD19, PAH, PRODH, TULP1, PHKA2, CTRC, TINF2, DNM2, LCT, EML4, PDE6H, MTHFD1, RAG2, MMACHC, UROS, SPAST, USP9Y, HDC, ALG11, SPATA16, SLC19A2, F13A1, RPL11, ZFYVE26, PFKM, ATP7A, CYCS, CX3CR1, HPS6, PTCH2, SETX, NECTIN4, GALNT3, EPOR, PEX12, VEGFC, CEP57, KRT2, CRX, TMIE, MMADHC, KITLG, SUCLA2, ALG2, SLC4A11, FGF10, GAD1, GNAT1, POMT2, DLAT, BTD, TCN2, SERPINE1, BLOC1S3, PDE6C, RAPSN, MTM1, CDKN1C, GNPTG, SELENON, PROP1, DDIT3, ITGB3, NOP10, NOS2, F9, LMNB1, COL18A1, FANCI, FTSJ1, RPL5, SS18, INPP5E, BMPR1B, BCKDHB, TFR2, NDUFV2, SLC16A12, AMELX, HBG1, APOB, MERTK, DPP6, CD36, SEMA5A, AFF1, PEX3, ZAP70, COL7A1, LBR, FTO, FLT3, CHEK2, ARMS2, TBX19, FMO3, HPD, CRYGS, CYP11A1, MITF, ACTN2, SLC34A1, HSD17B10, APC, CRBN, NEXN, CLCF1, PRCD, AUH, TBX3, SLC25A12, TGIF1, SLC22A12, IGBP1, BLNK, EDARADD, SYNE2, MOCS1, INVS, USH1G, NPR2, ITPR3, SPATA7, MPO, ATP6V1B1, PEX7, C1QTNF5, MAT1A, ADAMTSL4, MAOA, CRYAA, CNNM4, PSTPIP1, ABHD5, CYP7B1, HSPB1, TNFRSF1A, ZNF81, BIN1, SOX9, PRCC, KRT14, CRYBA1, NME8, ADAR, NSD1, ABCA1, NDUFS4, FBLN1, MSH6, ETFB, KRT17, EFNB1, PARK7, ALS2, NRAS, HYCC1, HOXA2, CDH1, ABCA4, ACOX1, ASL, COQ9, B4GALT7, TK2, OPN1SW, CYP27B1, HIBCH, PKD2, WRN, PTPN22, OTX2, NDUFAF6, CD8A, CYP1B1, ANK1, PTPRQ, PPIB, COA5, D2HGDH, MYC, ARG1, OFD1, TMPO, AGXT, HMGCS2, ALPL, PANK2, STRA6, CRLF1, MAGT1, ETV6, EDN3, TTBK2, DLL3, TARDBP, FASLG, MTR, MED12, SSX1, AIRE, HPRT1, TRMU, ABCD1, EPHA2, MMAA, TSEN34, TLR5, ABCG5, FRMD7, NDUFAF4, CHRNA2, TP63, ATP7B, OCRL, GABRD, SLC16A2, PRSS2, PITX2, HLA-DQA1, RSPO1, MED25, ALX3, TRIOBP, SFTPA2, MYO1A, ADAM9, DOK7, TTC8, ZDHHC15, PDGFA, ANOS1, SAR1B, GDNF, MSX2, KDM5C, PEX13, EOMES, DCXR, HDAC4, FANCG, EPB41, PQBP1, HAL, MAN2B1, MECP2, LHFPL5, HCCS, ALG12, KCTD7, KCNJ2, GM2A, SPTB, HYLS1, CFP, MCCC1, SLC12A6, CAPN10, FBN2, FEV, MAPK10, B4GALT1, LAMB3, GABRA1, COG1, MBL2, ERCC8, TCF4, PDE8B, NEU1, TSPY1, SCO2, RDX, ACAD8, ATG16L1, ALDOA, C4BPA, TACSTD2, LYL1, TRPM6, HGF, KCNJ10, FLI1, COL11A1, RASSF1, GUSB, POU3F4, BFSP2, JAG1, STS, MRE11, CRYBA4, CBS, IL6, TIMP3, CHN1, CD226, RARA, KIT, COL5A1, INSR, DSC3, CLN8, TSEN2, IL12B, HBA1, CDKAL1, CCND2, PC, KCNE1, THRB, PLOD3, PTCH1, HESX1, AIP, COCH, TLR4, NF1, HLA-DMA, ZNF423, MYL2, SLC6A20, LMBRD1, INHA, SGCB, GALC, RD3, ATPAF2, PTPN11, LDLRAP1, OAT, STRC, KCNQ2, CHST3, RBM20, MKKS, SLC4A1, KLF1, TGFBI, PEX10, CHMP2B, MKS1, PDX1, GLA, TRIM32, EPX, ATXN3, RBM28, GRK1, GJB4, PDGFRA, APOE, RUNX2, CDKN1A, ITGA9, NLRP3, HAND1, CHRND, CBX2, IL2RG, NIPA1, TPO, EIF2B1, TPP1, SHH, FOXRED1, IL21, ACE, CUBN, TPMT, ICOS, MMP9, PDE6A, COG7, NF2, IMPG2, EPHX1, ERG, SLC2A10, CTSA, HLA-E, ACTB, FAS, NUP62, NEK8, RAI1, H6PD, TMEM126A, FCGR2B, RPS17, OCLN, SH2B3, ENO3, ANO6, HLA-DRB1, PRPS1, NIPBL, SOST, EBP, ABCC2, SIL1, SMPD1, TGM1, CISD2, F11, CNBP, SLC2A2, NAGA, IMPDH1, CFL2, KBTBD13, DBH, EYA1, SMAD4, CHD7, HLA-F, EIF2B3, KCNJ5, MYLK, NR0B1, STOM, CERKL, SMC1A, CHST14, TECTA, MCOLN1, MLH1, GBE1, ALG3, MPV17, SCN5A, HOXD13, ACVR2B, SNTA1, KLHL7, TNFRSF13B, SYCP3, ENG, CDH15, UGT1A1, ACSL4, SHOX, TRIM37, ZNF750, MYH3, GJA1, GK, FCGR3B, TCIRG1, HPS5, CDKN1B, IFIH1, GLI3, DPAGT1, CTSK, ALG1, SRD5A3, FKBP10, SMARCB1, SLC17A8, RB1, NPC2, CRYGA, WNK1, HPS4, CCM2, IL23R, PAPSS2, USF1, CP, MGP, PRKCSH, ARFGEF2, ETV5, TMPRSS15, OPN1LW, CRYGD, APP, PDE6G, SEC63, RPS6KA3, PEX16, PHOX2B, CLDN19, DPY19L2, PRPF3, EDAR, EDA, REEP1, RPGRIP1, OPTN, SMARCAL1, ASXL1, ASPSCR1, GRXCR1, MEN1, ABL1, SLC52A3, PRPH, CCDC40, FAH, DYM, CYBB, PMP22, SUFU, ROR2, SCNN1A, AFG3L2, TYR, ZIC3, COG8, HFE, SPG7, GNS, KRT9, CDH3, LIPH, PRPH2, TMEM43, PCCA, PITPNM3, FLCN, TGFA, PAX4, COL4A4, HADHB, LAMTOR2, CHMP4B, KCNJ11, POU4F3, ECM1, PRPF8, TLR1, TNNC1, GCH1, IL13, FANCB, SCP2, NSDHL, ITGA6, SLC17A5, TCOF1, CD40LG, ABAT, CD14, CRELD1, CDC73, SNAP29, HLA-G, COL2A1, FOXN1, DDB2, TPM3, SEMA4A, LRP4, COL9A3, REL, SERPING1, CD247, MLPH, EYA4, PAFAH1B1, VWF
Column: 1752-0509-7-S5-S6-S1.xlsx-gene-dis-Unnamed_1
Caption: Known disease-gene and drug-target associations were downloaded from KEGG Medicus (Feb, 20**1**)  Additional file 1Disease-gene and drug-target data used in the study  Click here for file

Genes (1494): ESRRA, KCNJ6, ACSL4, CALY, HLA-DRB5, C3, LTB4R2, SCN2B, MAOB, GPX5, DHFR, HTR2C, MAPK8, SLC25A22, KIT, ASRGL1, MMP13, MMP10, TOP2A, CHRM2, NID1, TACR3, SLC22A6, MTR, TLR8, EPHA2, GABRA6, TPH1, ADRA2A, SLC1A7, KDM5D, SCN3A, ITGB7, NR3C2, BCAT2, ACY3, HGF, SYTL4, PTH1R, PSMB5, HBA1, FGF4, GSTA4, GJA1, PYCR1, EGLN1, GLUL, IMPDH1, DPP4, PTGDR, CPO, CD33, FLT1, NR3C1, ADH1A, TH, PIM1, CHRNB3, P3H1, GRIA2, P2RX3, AGTR2, SRD5A1, NAMPT, LEPR, PDE8A, CLCN2, ITGB2, SLC12A5, RARRES1, CLEC3B, CHRNA1, GABRB3, KCND3, F7, KCNQ4, PDE1B, PSMB7, A2M, KCNQ3, TNFSF13, PHYKPL, KLK2, NFKB2, HTR1D, CA12, FAH, UNG, SCN8A, SLC6A1, P2RY12, SIGLEC1, HCRTR2, PPARA, GRM7, KCNJ3, FGFR4, KCNK3, S100A13, CAT, BCL2, AASS, CEACAM3, ANPEP, SLC12A2, MAPK14, SLC5A6, PSEN1, PAH, RNASE3, GSTM4, TNF, LIPF, PCYT1B, ACACA, CTSD, ITGA2B, PSENEN, GRIA3, SPTLC1, EPRS1, PMP2, HSD17B10, CEACAM21, CA9, EGLN2, ENPP1, CHD1, POLE4, KRT12, VAMP2, GAD1, CLCNKA, ACACB, IMPA1, PARP2, P2RX4, CRAT, RPIA, IL21R, GABRQ, KCNK1, PDE4B, SCNN1G, SDHD, NFKB1, IFNA13, ITGB3, SLC36A1, SLC29A1, AKR1D1, S100A4, FLT3, PDE4D, RHD, POLA2, HTR1F, KCNN1, ERO1B, PLA2G6, SIRT5, HTR3A, PYGM, GSR, ADORA3, FGF2, MMAA, GABRA5, SLC22A4, CTNNB1, HAGH, SCNN1A, BCHE, ATP6V1A, SLC22A5, LIG1, OPRL1, GABRB1, PYGL, ASL, GRM8, DNPEP, FGFR3, CA3, DNMT1, PISD, ALDH1A1, RDH11, HTR2A, FSHR, ADAM17, GABRP, IL9, LARS1, JAK3, BAAT, AXL, PIK3CG, NPSR1, EDNRA, PRKCA, CSK, TUBD1, MTNR1A, BLVRA, MGST2, ABCB1, PRODH, IL22, TGFB2, ABCA1, ACTA1, XDH, IL17RA, PDXP, HTR5A, ADH4, MCCC2, PDE2A, VKORC1, DHPS, MUC1, VDR, FGFR2, BBOX1, CARS2, MAP2, CACNA1C, RAF1, GLRA3, ATP5F1D, HDAC2, AADAT, ADRB1, TNFRSF10A, FARS2, ITGAL, ROCK1, PCSK2, MGAM, NR1I2, ADSS1, ASS1, GSS, PPIC, MAPK13, GRIK1, ALDH3A2, SOAT2, IVD, HTR1E, CETP, KCNH7, GLT6D1, SDC2, GSTM1, GCLC, RRM2, CCKBR, FGF1, PTGER2, TOP1MT, CD40, CA10, SLC1A1, ADAMTS5, EPOR, PTAFR, ABCC8, CTPS1, PADI1, PTPN6, SLC22A12, PPARG, GPT2, CASP1, UMPS, ITGAV, METAP2, SLC1A2, SLC23A1, MMP8, CCND1, IL12A, GRIA4, PTGER1, MST1R, ERBB2, CPT1C, LDHB, LPL, TPK1, SGPL1, CHRNA3, VCAM1, SLC18A1, SLC12A1, BDKRB2, GABRG2, RB1, DDC, IFNLR1, SLC2A2, AVPR2, HLA-DRB4, LRP1, AARS2, PRLR, ATIC, GPX1, SCN1B, TNFRSF1B, ANXA2, KRTAP5-3, CA11, ADRB2, SCARB1, CNR2, SLC6A2, CD4, CYP11B1, PPARD, PRKACA, MTAP, DHFR2, BCL2L2, CD52, ICAM1, PTGER4, MAF, HLA-DRB1, NOXO1, CHRNA10, NCAN, HTR2B, CSF2RB, APRT, GAPDH, IL11RA, IL1A, ALDH1A2, COMT, GABRD, PIK3CD, THNSL1, IL2RA, SLC9A1, CD22, POLA1, RNASE4, CACNA1G, CYB5R1, RAMP1, MTNR1B, ALDH1B1, PARS2, ACOX1, FCER1A, TPO, YARS2, FOLR1, SLC18A2, AQP1, HARS1, PRNP, AKR1C1, RNASE1, CHRNA9, ISYNA1, GAMT, TGFB3, CD3D, MMP16, INPP1, TLR4, PRDX5, AMY2B, SCN7A, CACNB3, CRH, CRHR2, HRH1, GRIK3, NPC1L1, KCNA1, LTB, ACSL1, SRPK2, FDX1, IL6R, PLA2G1B, PAM, CLCA2, CYP17A1, ENPEP, C5, LTB4R, MMP3, HTR1A, TNFRSF12A, MAPK11, CACNA1H, S100A2, AURKA, AKR1C3, ITGAM, ACE2, CD3E, HCRTR1, RLBP1, CDK9, SRR, MSLN, CACNA1A, ALDH9A1, ATP4A, FTCD, CHRFAM7A, PLOD1, SLC1A6, CTDSP1, POMC, CIT, GRM5, PGF, PSMB6, MTHFR, LRAT, LCK, CDK5, HSD3B1, CSF1, CACNA2D1, PDE6G, CALR, TUBA1A, CACNA1F, TUBB, PREP, YES1, IFNA16, ADORA2A, CP, GSTP1, ASMT, SDSL, HNF4G, HSP90AA1, GSTO1, ITGB1, HSPA5, PKIA, GRID1, PPIH, P4HA2, TP53, MMP9, TARS2, ABCC1, TUBB2A, RFK, LGALS7, FPR1, VTN, GSTA3, F9, SLC25A5, GCSH, LHCGR, GGPS1, CDK2, CPT2, CHRM4, GRM3, RYR3, PLA2G4A, CA5B, MYH6, GRIN2B, PHYH, RAMP2, SLC8A1, DRD5, NOS1, ALKBH2, KCNMB2, OAT, CA6, IFNAR2, GPX3, NRP1, SERPINC1, GSTA5, SFTPD, GAD2, MB, KCNH2, CEACAM1, ME2, NADSYN1, METAP1, RXRA, VARS1, TLR9, DLD, TCN1, GUCY1A1, DRD2, NTSR2, KCNMA1, ELANE, TACR1, FCER2, GGCX, GCAT, CTLA4, BTK, CDK1, GLRX2, LALBA, DDR1, IGF1R, IFNGR2, OXT, GPT, MMP12, CAD, LCTL, TNFSF4, ADRA1D, GABRB2, MMP7, CD40LG, KCNA3, CYP3A7, SV2A, SDS, CBS, FOLR2, PTGIR, PIK3R2, CDY2B, ADH1C, AKR1A1, PFAS, CD247, TUBB6, FARSB, SCN3B, PTGS2, NPY2R, CANX, DBH, PDE6H, MAP1A, CYSLTR2, PDE5A, CHRNB2, ACSS2, PRKCE, INHA, PLK1, MCFD2, P4HTM, GABRG3, GUCY1A2, RORA, RRM1, POR, PRKAB1, PANX1, KCNC2, KCNK9, SLC25A18, APOB, BCL2L1, IARS1, GPNMB, IGSF10, RBP1, CCL2, ALK, UGCG, DGKG, ABCC9, FGFR1, ACP1, GRIA1, SP1, PADI2, PLA2G2D, HTR6, RYR1, IFNGR1, NQO2, ADH6, FFAR1, SLC1A4, AIFM1, HSD17B1, IL2RG, RDH8, RXRB, PIPOX, TNFSF11, DGKD, IL13, PLAUR, PHOSPHO1, PDE11A, HTR3D, ACHE, ADH7, DIO2, SLC6A9, IFNG, HRH4, CYP3A43, PIK3R1, IL2RB, SLC12A7, MC2R, GRIN2D, DDAH2, NGF, PTPRE, CA7, PDE7B, DRD1, ADH1B, CHRNG, SMARCA5, PPP3R2, PTPN1, MMP26, S100P, FBP1, PGR, MC3R, TSPO, XYLB, GABRA2, SSTR3, ADAM28, P3H3, AKR1C2, HINT1, SLC19A2, RDH14, TNFSF13B, LDLR, DDAH1, CACNA1S, ESR1, GNPDA1, MMP19, PTGER3, ARF1, CACNA2D3, SLAMF7, SNAP25, PDPK1, ALPG, ACVRL1, BLM, CAMLG, CSAD, GSTZ1, HS3ST3A1, GABRR1, GLS2, ACSS1, PRKCQ, PDE8B, KRT7, S100B, GABRA4, HDAC9, F10, ASNS, OXTR, KLKB1, MDH2, IGFBP3, HMGCR, IFNA14, GPX2, RARB, ALOX5, ATP8A1, CSF1R, GNRH1, SI, IKBKB, ANGPT2, GANC, SLC25A13, TAT, CPB1, TRDMT1, MMP20, SLC7A4, KCNQ5, CA14, GRIN2A, BST1, AVPR1B, IL1B, GABRA3, IMPA2, SQLE, TNNC2, PTK2B, PARP1, GSTK1, GNRH2, FAAH, HSP90AB1, NCSTN, RYR2, GCK, SLC25A4, GRIN3A, NMNAT3, NCAM1, F5, GABRG1, NR1H4, GUCY2C, ADRB3, QPRT, NR0B1, CDO1, GLRX, ESRRG, TXNRD1, PGA3, MMP25, TRPV3, ST14, CD2, HNMT, HRH3, KCNC1, MPL, P2RX5, SCN11A, AHR, CHRNE, SYT2, ADORA2B, SMPD4, MMP11, C1QB, CTH, KCNN2, CHP2, PDXDC1, MMP1, ALAS1, RBP3, EGF, IL3RA, CHRM5, CSF2RA, BIRC5, FTH1, MMP27, AGXT, CYCS, FCGR2B, DCTD, C1QA, ACE, P2RX1, KYAT1, ALDH2, ANXA1, KARS1, PNP, EGLN3, IL5RA, AOC3, SSTR1, TUBA4A, GRID2, UCKL1, SLCO2B1, MAP2K1, PTDSS2, HRH2, HSD17B4, NUDT9, CD5, IGFBP7, PPIA, ALDH7A1, MMP17, ITGA4, TOP1, PCCA, PARP4, GPHN, CFTR, CMPK1, PPAT, LIG3, AR, CD58, TERT, C1S, OGFOD1, KCNA2, NNMT, TRHR, KCNQ1, C1R, NT5E, MLNR, TUBB3, CA8, LIAS, MAPK9, ADK, ACY1, CCKAR, TUBB4B, CNR1, SCNN1B, MAOA, FLT4, NPPB, CHUK, GCLM, CXCR2, ADAM8, TRPV1, CHRND, GHRHR, SLC25A29, GPX7, GSTO2, P2RX7, CUBN, SLC7A8, GPRC5A, PYCR3, DHRS4L2, SLC3A1, SOST, GFER, SLC6A14, NISCH, DPEP1, GATM, CD55, PGD, GLP2R, GSTA2, LCT, HDC, OPRD1, GSK3B, DPYD, ASIC2, CA2, TXNDC12, GHSR, PTGFR, IFNA2, ABL1, GPX6, GLO1, CHRNA2, ESD, BLVRB, DAO, PYGB, YARS1, IFNA17, KCNN4, FGB, GLRB, ACADS, RRM2B, CYP11A1, ADORA1, TNFRSF9, TLR7, SCTR, OPLAH, SERPINA5, SLC7A3, AKR1B1, STMN4, PRG2, IMPDH2, LRP2, GOT1, SMO, GSTT1, FXYD2, ALDH1A3, NAGA, GPR18, FOLH1, SHMT1, HPRT1, KCNJ5, MAP2K2, AVPR1A, IFNA4, CD86, CYP3A5, MMP23B, EDNRB, ADRA2B, HTR3B, MMACHC, CACNA1B, HAL, CRYZ, PPIF, EARS2, CES1, SLC12A6, NAGS, S1PR1, EDA, ATP2C1, AURKB, PLA2G7, MS4A1, SKP1, ANG, SSTR5, P4HA1, DIO1, IGF2R, FNTA, CROT, PNPO, PDC, KCNJ1, PPP3CC, HGS, IFNA21, KCNE1, DRD4, PADI6, ALKBH3, CPT1B, GRIN1, PRKCD, S100A1, RORB, PNLIP, RAMP3, GPX8, CDY1B, SERPINB2, KCNJ8, PLPBP, TMLHE, PADI4, RETSAT, GRIK2, SRD5A3, CTBP1, DHRS3, SLC5A2, WARS1, SRD5A2, AHCY, VAMP1, DCK, HTR1B, ATOX1, PARP3, ALOX5AP, CTNS, CHRNA4, PPP3CB, TBXAS1, ABCB11, VKORC1L1, AARS1, KDR, NTRK1, GNMT, GLYATL1, CPQ, BCL2A1, GABBR1, ANGPT1, JUN, FCGR3A, FDPS, ARG1, ABAT, GRIN3B, CHRNA7, GLUD2, PROCR, LTBR, NT5C2, KCNMB3, HBB, GLUD1, CACNA1D, TUBB2B, AURKC, HTR3C, SLC12A3, IFNB1, BHMT2, P3H2, LARS2, KCND2, MTRR, FAS, THRA, CD80, CALCRL, IFNA5, FDXR, PSMB1, AGTR1, CHRM3, KRT8, GABRR2, MOCOS, F8, GALE, F11, GCGR, TRPM8, DARS2, SMPD3, MMP2, CD19, ELN, CEACAM6, KCNJ12, MMP24, TUBB4A, ACVR2A, TNFRSF10B, ART1, NDUFC2, GLYATL2, PRKAB2, ASPH, KCNN3, PSMD2, TYR, FOLR3, LTA, IL12B, M6PR, CACNG1, FCGR3B, MTTP, ATP4B, SCN1A, SLC6A7, PDE7A, MMP28, MCCC1, PTGDR2, SLC7A11, APH1A, PROS1, ROCK2, IFNA1, PF4, APOE, KYAT3, P4HA3, SULT1E1, MGST1, IL3, F3, GRB2, CA1, PROC, CCR2, RDH5, GLYAT, PDE3B, IL5, KIF11, PDE3A, C1QC, PDGFRA, P4HB, PCYT1A, PAPSS1, ITGAE, GMPS, BCAT1, OGFOD2, CACNB2, TLR3, EPCAM, ADRA2C, PLOD3, PSMB2, PTGES, ITPA, SERPINB6, MAPK3, NFS1, ADAM10, VEGFB, HDAC1, CYP19A1, CARS1, MS4A2, AMY2A, SLC25A20, GHR, AGXT2, LYN, PTDSS1, NOS2, GSTA1, SLC12A4, PAICS, UCK2, BHMT, LGSN, AMN, SHMT2, IL23A, POLE2, PLA2G2E, PECR, PPP3CA, FGG, ERBB4, LSM6, PLA2G2A, PLD1, CHRM1, GLS, ACADM, TGFBR2, QDPR, GGT1, FHIT, PTGS1, FCGR2A, TRIM13, CASP3, SLC25A6, PROZ, KCNK5, TBXA2R, DARS1, MC1R, TPMT, SLC1A3, F2, FPGS, CYP3A4, WARS2, SEPSECS, SCLY, MME, ASPA, SSTR2, LDHA, RET, MET, MGST3, MGMT, CCR4, GLRA1, KCNH6, CD74, SORD, POLE3, KCNA10, HTR3E, SLC7A1, KRTAP5-2, SLC25A12, HSPG2, SSTR4, CA5A, RARG, PLCL1, INSR, NEU2, SCN9A, GABRE, HSP90B1, TPR, LTC4S, DHRS4, GSTM2, PON1, CXCR4, ACADSB, MC5R, REN, TFPI, FARSA, HTR7, TSHR, SCN4B, CA13, GRM2, MDH1, ODC1, PC, IL6, PPIG, OPRM1, PSMD1, CLCA1, LPA, GABBR2, FYN, KCNJ11, TUBG1, PPIB, KLK1, ACAT1, KCNQ2, GALM, PLAU, TAAR1, RARA, GLDC, PTH2R, SLC7A9, DMD, CHRNB1, F2R, PDXK, PRKAA1, S100A12, SOAT1, MAPK1, PLOD2, PTPRS, SST, CACNA2D4, CEACAM5, BRAF, FTL, GRM1, CDH5, SLC6A3, CD200, PTGIS, ERBB3, SYK, CS, CSF3R, SPTLC2, ACAD8, GLTP, VEGFA, GRM4, CYP2C8, TOP2B, CHRNA6, GOT2, PRKCH, SLC7A2, CRHR1, KCNMB4, PTPN4, IFNA8, SPTLC3, FCGR2C, CYP26B1, CACNB4, KCNK6, GNRHR, LGALS2, PRKAA2, CYP26A1, CDY1, CYSLTR1, PADI3, TARS1, ADCY1, PSAT1, CEACAM7, OPRK1, PCCB, RXRG, GLRA2, PDE1A, CYP51A1, SLC6A4, CASR, GRIK4, GP9, CLCA4, GLP1R, AKT1, MPO, PDE4C, MMP15, PIK3CA, KYNU, MMP14, KCNMB1, PLD2, CACNB1, ADH5, KCNK2, PLEKHA1, C8G, LIPT1, GRIK5, ADRA1B, SAA1, SLC19A3, ATP1A1, SLC38A3, TNFRSF8, SRC, IL1R2, SLC22A11, HPD, CPT1A, SCN4A, SLC6A5, NPR2, IFNA6, PIK3CB, CA4, TUBB1, IDE, HLA-DRB3, SMPD1, SCN10A, CXCR1, THRB, HPGDS, MMUT, GSTM5, MCL1, DHODH, JAK2, HSD3B2, STAT5B, AKR1B10, CEACAM4, SCNN1D, RHO, GCDH, HSD11B1, VWF, ASIC1, ACSL3, CCR5, IFNAR1, TNNC1, PPP3R1, TAS1R3, CTSK, FNTB, HDAC3, ME3, NOS3, PAEP, OTC, PDGFRB, ADSS2, TUBB8, CACNA1I, IFNA10, CDY2A, MUC16, ADRA1A, HK1, RNPEP, RDH13, CELA1, TRPA1, SEC14L2, CEACAM8, P2RX2, ADA, CARTPT, SCN2A, GABRA1, PTGR2, TUBE1, MYH7, GRIN2C, POLB, MAPK12, GART, FKBP1A, ALAD, HADH, CPE, GAPDHS, TAS1R2, FASN, NPR1, CYB5R3, CALCR, FADS1, MUC2, AMY1A, F13A1, PDE10A, CHRNA5, SCN5A, GABRR3, LYZ, ABL2, IL4I1, MC4R, PPT1, IFNA7, DLG4, CHRNB4, LCMT2, HLCS, EGFR, NTRK2, SERPINE1, ABCC2, LCMT1, CYP26C1, DRD3, INS, THBD, AMBP, EPX, SIGMAR1, IARS2, MAPK10, FGA, LMAN1, HPN, PLG, TGFB1, MMP21, SULT2B1, BGLAP, ASGR2, PCSK1, ANXA3, NQO1, PLAT, GAA, ITGA5, TYMS, IL17A, CACNA2D2, FCGR1A, PIK3R3, MIF, HTR4, CREB1, GSTM3, NPY5R, IL1R1, POLE, CD3G, CALM1, RHOB, CHP1, NMNAT1, GPX4, KCNA7, PDE4A, ITGB5, ARG2, TRAPPC3, ESR2, SLC32A1, ALDH3A1, NEU1, RIDA, ALDH18A1, RDH12, KCNA5, RAB9A, GNG2, MTOR, PYCR2, STS
Column: 1752-0509-7-S5-S6-S1.xlsx-gene-drug-Gene_Symbol
Caption: Known disease-gene and drug-target associations were downloaded from KEGG Medicus (Feb, 20**1**)  Additional file 1Disease-gene and drug-target data used in the study  Click here for file

Paper: PMC4029299
